Paper: PMC7196535
Gene lists read by software from the paper's tables and supplementary files (Rummagene). Names were converted to human gene symbols, whatever the organism studied; row order is not kept.

Column: mmc1.docx-3-Gene_names
Caption: Multimedia component 1
Genes (30): GAPDH ESR1 CDK1 CXCL8 CREBBP PPARG MAPK1 CCND1 HIF1A TP53 CCNB1 AR SRC MAPK3 APP NR3C1 CDK4 SIRT1 PIK3CA PTGS2 EGFR TOP2A TNF HSP90AA1 EP300 GSK3B DNMT1 BRCA1 RELA HSP90AB1
